Paper: PMC12337709 (part 1 of 9)
Gene lists read by software from the paper's tables and supplementary files (Rummagene). Names were converted to human gene symbols, whatever the organism studied; row order is not kept.

Column: mmc1.pdf-1-CD49A
Genes (23): AREG, BCL11B, CCR6, CXCR5, GATA3, HPGD, IGF1R, IL13, IL4, IL9, ITGB3, LRRC49, NR1D1, P2RX7, RORA, RORC, RUNX3, STOM, TIFA, TNFRSF11A, TNFRSF19, TNFRSF21, TNFSF10

Column: mmc2.xlsx-Cluster_0-Unnamed_1
Genes (755): ABCG1, ABHD12, ACKR2, ACTB, ADAP2, ADGB, ADSS2, AEBP2, AFF4, AKAP9, AKIRIN2, AKT1, ALAS1, ALCAM, ALS2CL, AMMECR1, ANAPC2, ANGPT1, ANKH, ANKRD13A, ANKRD17, ANKRD33B, ANKRD44, AOAH, AP1G1, AP2A2, AP2B1, AP3B1, APRT, ARB2A, ARF4, ARHGAP1, ARHGAP12, ARHGAP31, ARHGAP6, ARHGEF18, ARHGEF3, ARHGEF7, ARID2, ARID5A, ARID5B, ARIH2, ARL5A, ARRDC2, ARRDC3, ASCC3, ASS1, ATF2, ATF3, ATF7IP, ATP10A, ATP10D, ATP13A2, ATP13A3, ATP2A2, ATP6V0A1, ATP6V0C, ATP6V0D2, ATP6V1B2, ATP6V1H, ATP7A, ATP8A1, ATP8B4, ATRN, ATXN7L1, AUH, B2M, BABAM2, BACH1, BAG3, BAIAP2L1, BAZ2B, BBX, BCAP29, BCL2A1, BHLHE40, BIRC2, BMP2K, BRD2, BSX, BTG2, BTN1A1, BZW2, C1QA, C1QB, C1QC, C1orf116, C1orf198, C5AR1, CA2, CABLES1, CADM1, CAMK1D, CAMK2D, CAMK2G, CARS1, CASP8AP2, CCDC88A, CCL17, CCL19, CCL21, CCL26, CCL4, CCR2, CD164, CD1B, CD1C, CD274, CD300LG, CD47, CD74, CD86, CDH2, CDK5RAP1, CDK6, CDKN1A, CEBPA, CELF1, CELF2, CERT1, CHD7, CHKA, CHST11, CISD2, CISH, CITED4, CKB, CLASP2, CLCN7, CLEC16A, CLIC2, CLIP1, CLOCK, CLTC, CMPK2, CMTM6, CMTR1, CNNM2, CNP, COTL1, CPEB2, CPT1A, CRADD, CREB5, CREM, CSF1R, CSF2RA, CTNNA1, CTNNB1, CTSC, CTSH, CTSS, CUX1, CX3CL1, CXCL13, CYFIP1, CYP7B1, CYRIB, CYSLTR2, CYTH1, CYTH4, DALRD3, DAPK2, DCSTAMP, DDIT4, DDX17, DDX3X, DDX60, DENND1A, DENND1B, DENND4A, DENND5A, DET1, DGKH, DGLUCY, DHRSX, DISC1, DLG1, DMXL2, DNAAF9, DNAJA1, DNAJA4, DNAJB1, DNAJC13, DNASE2B, DOCK2, DOCK4, DOCK9, DPEP2, DRAM1, DTX3L, DUSP1, DUSP16, DUSP5, ECM1, EDC4, EFHD1, EGR3, EIF2AK1, EIF2AK2, EIF2B3, ELL, ELMO1, ELMO3, EMILIN2, ENAH, ENDOV, EPB41L2, EPN2, EPS15, EPS8, EPSTI1, ETV5, ETV6, EXD3, EXOC4, EXOC6B, EXT1, EZH2, FAM120A, FAM120B, FAM13A, FAM13B, FBRSL1, FBXO11, FBXW11, FCER1G, FCHO2, FEM1C, FER, FGL2, FKBP15, FLVCR2, FMNL2, FMR1, FNDC3A, FNDC3B, FOSL2, FOXG1, FRY, FRYL, FURIN, GAB1, GAB2, GADD45B, GAK, GALNT9, GAS7, GDA, GGA2, GIGYF2, GINM1, GLS2, GNA13, GPD2, GPR137B, GPR183, GPRIN3, GRB10, GREB1L, GRID1, GSDMA, HDAC4, HECA, HELB, HELZ, HEPH, HERC3, HIC2, HIPK2, HIPK3, HK2, HLA-DMA, HLX, HOMER1, HOOK1, HPGD, HRAS, HSP90AA1, HSPA2, HSPA4, HSPA4L, HSPA5, HSPA8, HSPB9, HSPH1, ICOSLG, IFI27L2, IFI30, IFI35, IFIH1, IFIT5, IFITM5, IFNAR1, IFNAR2, IGF1R, IGF2BP3, IGSF1, IKBKE, IL10RA, IL10RB, IL13RA2, IL15, IL18, IL1R2, IL6, ILRUN, INPP5F, INTS6L, IQGAP2, IRAK2, IRF1, IRF7, IRF9, ITGA1, ITPR2, ITSN1, JADE3, JAK2, JDP2, JMJD1C, JUN, KAT2B, KAZN, KCNA3, KCNB2, KCNJ2, KCNJ6, KCNK13, KCNMB1, KDM3A, KDM7A, KIAA0232, KIAA1217, KIAA1671, KIF13B, KIF5C, KLC1, KLHL18, KLHL36, KLHL5, KMT2C, LAPTM4A, LFNG, LIPA, LIPG, LITAF, LMNB1, LONRF1, LONRF3, LPAR6, LRCH2, LRP3, LRP5, LRP6, LRRC8A, LRRFIP2, LY6E, LY75, LYN, LYST, MAFB, MAML2, MAN1A2, MAN2A1, MANBA, MAP3K14, MAP3K20, MAP3K21, MAP4K3, MAPK12, MARCKS, MARCKSL1, MB21D2, MBD5, MBNL3, MCC, MCF2L, MCOLN2, MDFIC, MECR, MEF2D, MFNG, MFSD11, MGAT5, MICALL1, MINDY3, MITD1, MLLT10, MNAT1, MOB1B, MOCOS, MOV10, MPEG1, MPZL1, MPZL2, MRTFB, MS4A4A, MSC, MSN, MST1, MT-CO1, MT-CO3, MTMR4, MX1, MXD1, MXI1, MYLK3, MYO1F, MYO9A, MYO9B, NARF, NARS2, NBN, NCF4, NCOA4, NDEL1, NECAP2, NEDD4L, NET1, NEURL1, NFE2L2, NFKB1, NFKB2, NFKBIZ, NMI, NQO2, NR1D2, NR4A2, NR4A3, NRP2, NRROS, NSD3, NSMCE2, NT5C3B, NUFIP2, NYX, OASL, OGFR, OSBPL9, OTUD4, P2RX4, P2RY2, P2RY6, PAK3, PANK3, PARD3B, PARP12, PARP8, PARP9, PARVB, PCF11, PCNX1, PDCD1LG2, PDE7A, PDLIM5, PDXK, PEA15, PEPD, PER3, PFKFB3, PFKP, PGAP1, PGGT1B, PHACTR3, PHF11, PHF2, PHIP, PIAS1, PID1, PIK3R5, PIM3, PKIG, PLA2G4A, PLA2R1, PLBD1, PLCB2, PLCXD1, PLEKHA5, PLEKHF2, PLIN2, PLK3, PLOD1, PLSCR1, PLXNA1, PLXND1, PMAIP1, PNRC1, POLK, PPP1R21, PPP1R36, PPP1R9A, PRDM1, PREX1, PRKAG2, PRKCB, PROX1, PRR14L, PRR5, PSAP, PSD3, PSMD14, PTDSS1, PTGS2, PTPN2, PTPRC, PTPRK, PTPRS, PUDP, PUS10, PXK, PXYLP1, QKI, QPCT, RAB20, RAB29, RAB3IL1, RAB41, RABEP1, RAF1, RAG1, RALGDS, RAP1GDS1, RASAL2, RASGEF1A, RASGEF1B, RASSF3, RASSF5, RBM47, RBMS1, RBPJ, RCOR1, REL, RELCH, REV3L, RFTN1, RGS1, RGS10, RGS18, RICTOR, RIMS1, RIMS2, RIN3, RIOK3, RIPK1, RIPK2, RNASE6, RNASET2, RNF144B, RNF19A, RNF19B, RNF213, RNF24, RNGTT, ROCK1, RP2, RPS6KA5, RRAGA, RRAGD, RREB1, RSAD2, RUBCNL, SACS, SARAF, SASH1, SAT1, SBF2, SCAMP1, SDC4, SEC24B, SECISBP2L, SEMA3C, SERPING1, SERTAD2, SETD5, SGK3, SHTN1, SIK1, SIK2, SKAP2, SKI, SLA, SLBP, SLC1A4, SLC25A13, SLC25A30, SLC2A14, SLC2A9, SLC38A2, SLC44A3, SLC5A3, SLC66A1, SLC9A5, SLC9A9, SMCHD1, SMG1, SMPD1, SMURF1, SNAP91, SNX10, SNX2, SNX24, SNX5, SNX9, SOCS1, SOCS2, SOCS3, SORBS1, SOS1, SP1, SP4, SPAG1, SPECC1, SPI1, SPPL2A, SPPL3, SPRED1, SRRM1, ST3GAL6, ST8SIA4, STAB1, STARD3NL, STAT1, STAT2, STAT3, STAT5A, STING1, STK24, STOM, STOML1, STON2, STX11, STX12, SUSD1, SUZ12, SWAP70, SYNGR3, SYNJ1, TACC3, TALDO1, TAP1, TAP2, TAPBP, TASL, TAX1BP1, TBC1D14, TBC1D22A, TBC1D8, TBXAS1, TCIRG1, TEF, TENT2, TENT5A, TESK2, TET2, TFEC, TGFA, THSD4, TIA1, TIFA, TKTL1, TLE4, TLN2, TMEM123, TMEM131, TMEM255A, TMEM65, TMEM71, TMPPE, TMSB15B, TMTC2, TNFAIP3, TNFAIP8, TNFRSF11A, TNFRSF21, TNIP2, TNPO1, TNRC18, TOP1, TRA2A, TRAF3, TRAFD1, TRAK1, TRANK1, TRAPPC8, TRAPPC9, TRIB1, TRIM24, TRIM25, TRIO, TRPM7, TSPAN14, TTC13, TTC31, TTC39C, TTYH2, TUBB2B, TUBB6, TUT4, TXNRD1, UBE2F, UBE2J1, UPF2, USP14, USP15, USP18, USP25, USP34, USP49, USP9Y, UTP20, UVRAG, VCAM1, VCAN, VDR, VIPR1, VLDLR, VMP1, VPS13B, VPS54, VTI1A, WASF3, WDFY2, WDFY3, WDFY4, WDR20, WDR7, WDSUB1, WNK1, WSB1, WWP1, XDH, XYLT1, YTHDC2, YWHAG, ZBTB46, ZBTB49, ZC3HAV1, ZDHHC14, ZDHHC17, ZDHHC20, ZEB2, ZFAND3, ZFAND5, ZFC3H1, ZFHX3, ZHX1, ZMIZ2, ZNF385B, ZNF423, ZNF438, ZNF518A, ZNF710, ZNFX1, ZSWIM8

Column: mmc2.xlsx-Cluster_1-Unnamed_1
Genes (976): ABCA1, ABCB1, ABCB7, ABCC5, ABCD2, ABHD12, ABI3, ABTB2, ACACA, ACER3, ACO1, ACOX1, ACP5, ACSF2, ACSL4, ACTA2, ACVR2A, ADAM12, ADAP2, ADGRG6, ADK, ADRB2, AFG2A, AFG3L2, AFTPH, AGAP1, AGPAT3, AGPAT4, AKAP13, AKAP6, AKR1B1, AKT3, ALOX5, ALPK1, AMBRA1, AMIGO2, ANAPC2, ANKH, ANKRD10, ANKS1A, AOAH, AP2A2, AP3B1, AP3M1, APBA1, APC, APOOL, APP, APPL2, ARAP2, ARB2A, ARGLU1, ARHGAP10, ARHGAP12, ARHGAP17, ARHGAP18, ARHGAP21, ARHGAP26, ARHGAP27, ARHGAP28, ARHGAP32, ARHGAP42, ARHGAP5, ARHGEF10L, ARHGEF7, ARID1B, ARID4A, ARL15, ARL4A, ARL5B, ARL6, ARRDC3, ARVCF, ASAH1, ASAP2, ASCC3, ATG2A, ATG7, ATL2, ATP10D, ATP11C, ATP1A1, ATP1B1, ATP2B1, ATP2B4, ATP6AP1, ATP6V0A1, ATP6V1C1, ATP8A1, ATP8B4, ATRN, ATXN1, ATXN10, ATXN7L1, AUH, AXL, AZIN1, B3GLCT, BABAM2, BACH1, BAG3, BAIAP2, BAZ2B, BBX, BCAS3, BCAT1, BCL2, BCR, BEAN1, BEND3, BIRC2, BMP2K, BRD1, BRWD3, BTBD9, BTRC, C1QA, C1QB, C1QC, C5AR1, CABIN1, CABLES1, CACUL1, CADM1, CALCRL, CAMK2D, CAMK2G, CAMKMT, CAMSAP2, CARD9, CASK, CASP8AP2, CAT, CCDC152, CCDC50, CCDC88A, CCDC91, CCDC93, CCND1, CCND2, CCNL1, CCSER1, CD274, CD28, CD2AP, CD36, CD38, CD44, CD47, CD86, CDC14B, CDH13, CDH2, CDK13, CDK19, CDKAL1, CEBPA, CEBPD, CELF1, CELF2, CEP192, CERK, CHIC2, CHST11, CHST15, CHST9, CHSY1, CHUK, CITED2, CLASP2, CLCN5, CLIP1, CMIP, CMKLR1, CMSS1, CMTM3, CMTM7, CNDP2, CNNM2, CNOT2, CNOT4, COG5, COG6, COLGALT2, COMMD10, COMT, COX10, CPEB2, CPEB3, CPQ, CPT1A, CREBBP, CREBRF, CRHR2, CRIM1, CRIP2, CSNK1A1, CTSA, CTSD, CTSS, CUL4A, CUX1, CWC27, CX3CR1, CYB5A, CYP2U1, CYP4V2, CYRIA, CYSLTR2, CYTH1, CYTH4, DAPK1, DCAF5, DCAF6, DCLK3, DCUN1D1, DDHD1, DDX10, DDX17, DDX3X, DDX5, DDX6, DENND1A, DENND2B, DENND3, DENND4C, DENND5A, DEPTOR, DERA, DHRS7, DIP2A, DIP2B, DIP2C, DISC1, DLG1, DLGAP4, DMXL1, DNAAF9, DNAJA4, DNAJB1, DNASE2B, DOCK1, DOCK2, DOCK3, DOCK4, DOCK7, DOCK9, DOK1, DPH6, DPP4, DPY19L1, DRAM1, DROSHA, DSE, DTNBP1, DUSP10, DUSP16, DUSP6, DYRK2, EEFSEC, EEPD1, EFNB2, EGLN1, EHBP1, EHMT1, EIF4EBP3, EIF5, ELF2, ELP4, EPB41L2, EPN2, EPS8, ERBIN, ERC1, ERRFI1, ESRRG, ETF1, ETS2, ETV1, ETV6, EVI5, EVL, EXD3, EXOC4, EXOC6, EXT1, F5, FABP7, FAF1, FAM107B, FAM135A, FAP, FAR2, FARS2, FBRSL1, FBXO32, FBXO33, FBXW7, FCHO2, FER, FGD4, FGL2, FHIT, FILIP1, FKBP15, FKBP5, FLVCR2, FMNL2, FNDC3B, FNIP1, FOS, FOXN2, FOXN3, FTO, FXR1, FYCO1, GAB1, GAB2, GAB3, GALNT1, GALNT9, GAS6, GAS7, GCG, GCLC, GCNT1, GHR, GIGYF2, GLCCI1, GLS2, GM2A, GNA13, GNAI1, GNAQ, GNG11, GNPTAB, GOLPH3, GPATCH8, GPCPD1, GPHN, GPR183, GPR34, GPR65, GPX3, GRID2, GSTA3, GSTT1, HAS2, HAVCR1, HDAC4, HECTD1, HECTD4, HERC2, HES4, HEXB, HGSNAT, HHLA2, HIBADH, HIC2, HIF1A, HIVEP1, HK2, HMBOX1, HMOX1, HNRNPDL, HOOK3, HPS3, HS6ST1, HSF1, HSPA2, HSPB9, HSPH1, HTR7, HTRA1, HTT, HYCC1, ICOSLG, ID3, IFI30, IFNAR1, IFNGR1, IFRD1, IGF1R, IGF2, IGF2R, IL15, IL18R1, IL1R2, IL6ST, INHBA, INPP5A, INPP5D, INSC, IPMK, IPO5, IQSEC1, ITGA1, ITPR2, ITSN1, IVNS1ABP, JADE2, JADE3, JDP2, JMJD1C, JUN, KANK1, KANSL1L, KCNB2, KCNK13, KCNK17, KCNMA1, KCNT2, KDM7A, KIAA0232, KIAA0753, KIAA1217, KIF13A, KIF13B, KLF3, KLF7, KLHL18, KLHL24, KLHL9, KPNA1, LACC1, LAMA3, LAMP1, LAMP2, LAPTM4A, LARP4B, LCAT, LCORL, LDLRAD4, LGMN, LHFPL1, LHFPL2, LIPA, LITAF, LNPEP, LONRF3, LPAR6, LPCAT1, LPIN2, LRCH1, LRP5, LRP6, LRRC8A, LRRFIP2, LRRN3, LSMEM1, LY75, M6PR, MACROH2A1, MAD1L1, MAFB, MAGI1, MAML2, MAML3, MAMLD1, MAN1A1, MAOA, MAP2K5, MAP3K1, MAP3K20, MAP3K5, MAP3K8, MAP4K3, MAP4K4, MAP7D3, MARCHF8, MARCO, MBD5, MBNL2, MCC, MCCC2, MCF2, MCF2L, MCMDC2, MDN1, ME1, MED13L, MEF2C, MERTK, METRNL, MFSD1, MFSD2A, MGA, MGAT5B, MGMT, MICALL1, MICU2, MIDEAS, MITF, MKLN1, MLLT10, MLXIP, MMP2, MOB1B, MOB3C, MOCOS, MOSPD2, MPP1, MPPED1, MPZL1, MRAS, MSRA, MT4, MTM1, MTMR12, MTMR3, MTMR6, MTR, MTSS1, MYLIP, MYO10, MYO9A, NAALADL2, NAB1, NAPEPLD, NARF, NBAS, NCF4, NCOA1, NCOA2, NCOA7, NCOR1, NDST2, NEBL, NEURL1, NFATC3, NFIL3, NFKBIA, NISCH, NKD1, NOD1, NPC1, NPL, NR1D2, NR1H3, NR2C1, NR3C1, NR3C2, NR4A3, NRP1, NRP2, NT5DC1, NUAK1, NUP98, NUS1, OGDH, OGT, OPHN1, OSBP2, OSBPL3, OSBPL8, OXCT1, P2RY13, PACS2, PAK3, PALM2AKAP2, PANK3, PARD3, PARD3B, PCCA, PCDH19, PCF11, PCNT, PCSK5, PDCD1LG2, PDCD6IP, PDE3B, PDE7A, PDK4, PDS5B, PDSS2, PDXDC1, PELI2, PEPD, PER2, PFKFB4, PGR, PHACTR3, PHF20, PHF20L1, PHF3, PHIP, PHLPP1, PI4KA, PIAS1, PIGK, PIK3AP1, PIK3C2G, PIK3IP1, PIM3, PIP4K2A, PIP4P2, PITPNA, PKD2, PKN2, PLA2G15, PLA2G4A, PLA2R1, PLAU, PLBD1, PLCG2, PLCXD1, PLEKHA5, PLOD2, PLXNA1, PLXNB2, PLXNC1, PMAIP1, PNISR, PNPLA3, POU2F1, PPARD, PPARG, PPARGC1B, PPFIA1, PPM1H, PPM1K, PPP1R21, PPP1R9A, PPP2CA, PPP2R5E, PPP3CA, PPP4R1, PPP4R3A, PRDM1, PREP, PREX1, PRKACB, PRKAG2, PRKCB, PRKN, PROM1, PSEN2, PSPC1, PSTPIP1, PTAFR, PTBP2, PTK2, PTP4A3, PTPN4, PTPRM, PTPRS, PUM1, PURG, PYGB, QKI, QTGAL, QTMAN, RAB11FIP4, RAB12, RAB20, RAB31, RAB3IL1, RAD51B, RAI1, RALGAPA2, RALGDS, RANBP3, RAPGEF2, RAPGEF6, RAPH1, RASA2, RASA3, RASGEF1A, RASGEF1B, RASSF2, RASSF3, RBM10, RBM23, RBM25, RBM47, RCAN1, RCC2, RELCH, RELL1, RERE, REV1, REV3L, RFFL, RGL1, RGS1, RHOB, RIC1, RIN2, RLF, RNF144A, RNF150, RNF19A, ROCK1, RP2, RPS6KA3, RPS6KA6, RPS6KC1, RREB1, RTN4, RUBCNL, RUFY3, RUNDC3B, RXRA, RYK, S1PR1, SAMD12, SASH1, SAT1, SBF2, SCAF4, SCFD2, SCPEP1, SDHA, SEC14L1, SEC24C, SECISBP2L, SEH1L, SENP6, SESN3, SESTD1, SETD3, SFSWAP, SFXN1, SGK1, SGK3, SGMS1, SGPL1, SH3BP5, SH3D19, SH3PXD2B, SIAH1, SIK2, SIPA1L2, SKAP2, SKI, SLA, SLC10A7, SLC12A4, SLC12A7, SLC15A4, SLC16A7, SLC22A23, SLC23A2, SLC24A3, SLC24A4, SLC25A13, SLC25A22, SLC25A25, SLC25A30, SLC25A36, SLC2A13, SLC2A9, SLC30A1, SLC38A6, SLC38A7, SLC38A9, SLC39A10, SLC40A1, SLC41A1, SLC43A2, SLC44A3, SLC45A1, SLC45A4, SLC4A7, SLC5A3, SLC66A1, SLC66A2, SLC6A6, SLC7A5, SLC7A6, SLC8A1, SLC8B1, SLC9A7, SLC9A9, SLCO2B1, SMAD5, SMAD6, SMCR8, SMIM13, SMIM14, SMOX, SMPD1, SMPDL3A, SNRNP200, SNTB1, SNX13, SNX16, SNX18, SNX2, SNX24, SNX25, SNX29, SNX8, SNX9, SOAT1, SOCS5, SOCS6, SON, SORBS1, SOX5, SPAG1, SPATS2L, SPEN, SPIN1, SPOPL, SPPL3, SPRED1, SPRED2, SQSTM1, SRGAP3, SRSF6, SSH2, ST8SIA4, STAB1, STARD3NL, STARD8, STIM2, STK17B, STON2, STRN3, SUCLG2, SUPT3H, SUZ12, SVIL, SWAP70, SYDE2, TAB3, TAX1BP1, TBC1D1, TBC1D14, TBC1D22A, TBC1D5, TBC1D8, TBCK, TBXAS1, TCF12, TCF20, TCF7L2, TCN2, TDRD3, TDRD7, TENM3, TENT2, TENT5A, TESK2, TET2, TFEC, TG, TGIF1, THADA, THOC2, THRAP3, THSD4, TIFA, TIMD4, TIMM44, TIMP2, TIMP3, TIMP4, TLE5, TLK1, TLL2, TLN2, TLR4, TMCC1, TMEM123, TMEM131L, TMEM135, TMEM144, TMEM181, TMEM229B, TMEM266, TMEM268, TMEM68, TMEM71, TMEM86A, TMPRSS13, TMTC1, TNFAIP2, TNFAIP3, TNFRSF1A, TNFRSF21, TNKS, TNRC6B, TNS1, TNS3, TP63, TPK1, TPP1, TPST2, TRA2B, TRAF3, TRAK1, TRAPPC10, TRAPPC8, TRAPPC9, TRIM2, TRIM24, TRIP12, TSC22D4, TSPAN12, TSPAN18, TSPAN3, TTBK1, TTC7B, TTYH3, TWIST2, TXNRD1, U2SURP, UBAP2, UBE2E1, UBE2Q2, UBE3C, UBL3, UBQLN1, UBR3, UGCG, ULK2, URI1, USP15, USP24, USP34, USP47, USP49, USP6NL, USP9Y, VCAM1, VIPR1, VPS13B, VPS13C, VPS35L, VPS41, VRK2, VTI1A, WASHC2C, WBP2NL, WDFY2, WDFY3, WDFY4, WDR26, WDR33, WDR37, WNK1, WWP1, XKR6, XPO1, XYLT1, YTHDC2, ZBTB20, ZC3H11A, ZC3H12A, ZC3H12C, ZC3H3, ZDHHC14, ZDHHC17, ZEB2, ZFAND3, ZFAND5, ZFAND6, ZFC3H1, ZFHX3, ZFP36L1, ZFP36L2, ZHX1, ZHX2, ZMIZ1, ZMYM2, ZNF217, ZNF236, ZNF407, ZNF451, ZNF618, ZNF704, ZNF827, ZNRF2, ZSWIM6

Column: mmc2.xlsx-Cluster_2-Unnamed_1
Genes (893): ABCA1, ABCD2, ABCD4, ABI3, ABI3BP, ABR, ABTB3, ACER3, ACP2, ACSBG2, ACSF2, ACSL4, ACTB, ACTG1, ACTN1, ACTR2, ACTR3, ADAM12, ADAM9, ADAMTS17, ADAMTS2, ADAP1, ADCY7, ADD1, ADGRG2, ADGRG6, ADIPOQ, ADK, AEBP2, AFG1L, AGAP1, AGO2, AGPAT4, AGTPBP1, AHCTF1, AIF1L, AIMP1, AKR1B1, AKT1, AKT3, ALG9, AMD1, AMMECR1, ANKH, ANKRD10, ANKRD12, ANKRD6, ANKS1A, ANO4, ANP32B, AP1G1, AP1S1, AP3M1, APAF1, APBB1IP, APMAP, ARHGAP12, ARHGAP17, ARHGAP18, ARHGAP21, ARHGAP22, ARHGAP25, ARHGAP28, ARHGAP32, ARHGDIA, ARHGEF12, ARHGEF7, ARHGEF9, ARL4C, ARPC1B, ARPC2, ARPC4, ARPC5, ARSJ, ARSK, ARVCF, ASAP2, ATG4A, ATM, ATP10A, ATP11C, ATP13A2, ATP1A1, ATP2A3, ATP2B4, ATP6V1C1, ATP6V1D, ATP6V1H, ATP8A1, ATRN, ATRX, ATXN7, AUTS2, AXL, AZIN1, B4GALT6, BACE2, BAG5, BASP1, BCAS2, BCAS3, BCO1, BEAN1, BEND7, BFSP1, BICD2, BIN1, BLCAP, BRWD3, BTK, BTRC, C12orf57, C1R, CACNA1H, CACUL1, CALCRL, CALM2, CALML4, CALU, CAMK1D, CAMK2D, CAMK2G, CAMKMT, CAMSAP1, CAP1, CAPN15, CAPRIN1, CAPRIN2, CAPZA1, CAPZB, CARMIL1, CARNMT1, CASP3, CASP8, CAST, CBFA2T3, CBFB, CBL, CCDC126, CCDC171, CCDC47, CCDC50, CCDC88A, CCDC88C, CCDC93, CCND1, CCNG2, CCNI, CCNY, CCPG1, CD48, CD82, CD86, CDC42, CDC42BPB, CDC42SE2, CDK19, CECR2, CELF1, CEP128, CEP170, CEP350, CEP83, CERS5, CFLAR, CHCHD3, CHD4, CHKA, CHMP3, CHPT1, CHST12, CHST2, CHSY1, CHUK, CLASP1, CLCN5, CLIP1, CMKLR2, CMSS1, CMTM7, CNBP, CNOT6L, CNRIP1, COMMD1, COMMD2, COP1, COPA, CORO7, COX5A, COXFA4, CPNE4, CPNE8, CREB3L2, CRIM1, CRYBG1, CSF1R, CSNK1G1, CSNK1G2, CST7, CSTB, CTBP1, CTBP2, CTDSPL, CTNNA1, CTSD, CTTNBP2NL, CXCL13, CYB561A3, CYFIP1, CYRIA, CYRIB, DAB1, DAPP1, DCAF13, DCLK3, DDB1, DEDD, DEF6, DEK, DENND3, DENND5A, DGKZ, DIAPH2, DICER1, DIP2A, DLGAP4, DNAJA1, DNAJB4, DNAJB6, DNAJC5, DNASE1L3, DNER, DOCK1, DOCK4, DOCK5, DOCK7, DOCK8, DOK1, DOT1L, DPF3, DPH6, DPYSL2, DSTN, DTNA, DUSP22, DUSP6, EEF2, EEF2K, EEIG2, EFNB2, EHBP1, EIF2AK3, EIF2B4, EIF4A2, EIF4E2, EIF4EBP2, EIF4G3, ELMO2, ELP4, EMILIN2, ENAH, ENSA, EPC2, EPM2A, EPS15, ERBIN, ERCC6L2, ERGIC2, ETF1, EVL, EXT1, FADS2, FAM107B, FAM89A, FAM91A1, FARP1, FARS2, FASN, FBP1, FBRSL1, FBXW11, FCHO1, FGD3, FGD4, FGFR3, FGR, FKBP4, FLII, FLT4, FNBP1L, FOXK2, FUNDC1, FUT8, FYB1, GALNT17, GANC, GAREM1, GGPS1, GIPC2, GLCCI1, GM2A, GMDS, GNE, GNG10, GNG11, GNG7, GOLGA3, GPC1, GPCPD1, GPD1L, GPD2, GPHN, GPM6B, GPR137B, GPR141, GPR34, GRAMD1C, GRP, GSAP, GSTM3, GTF2I, GXYLT1, HCK, HCLS1, HDX, HERC2, HES1, HES4, HINT2, HIPK2, HIPK3, HIVEP1, HMBOX1, HMGA2, HMGCR, HMGN5, HNRNPA3, HNRNPH1, HNRNPH3, HNRNPU, HOMER1, HP1BP3, HPGD, HPS3, HS6ST1, HS6ST2, HSPA4, HTRA1, HUNK, IBTK, IDH2, IFITM5, IGF1R, IGF2R, IGFBP7, IK, IL2RA, INPP5A, ITGAV, ITGB2, ITM2B, ITPKB, ITPR1, ITPR2, ITSN2, JADE2, JAK1, JAM2, JARID2, KARS1, KCNK12, KCNK17, KCNK5, KCTD12, KDM7A, KIAA0232, KIF13A, KIF1B, KIF5C, KLC1, KLHL18, KLHL29, KLHL7, KMT5B, KPNA1, KPNA3, KPNB1, KRAS, KRIT1, KTN1, L3MBTL3, LAMTOR3, LAPTM4A, LAPTM4B, LAPTM5, LARP4, LARP4B, LARS1, LASP1, LATS2, LBH, LCP1, LCP2, LIMS1, LIN28B, LONRF2, LPCAT2, LPIN1, LPIN2, LRP8, LRRFIP1, LRRK1, LRRK2, LRRN3, LUC7L2, LYN, LYZ, M6PR, MACO1, MADD, MAMDC2, MAML2, MAML3, MAP1LC3B, MAP2K4, MAP3K21, MAP3K3, MAPK8, MARCHF6, MARCHF8, MARCO, MARK3, MATR3, MB21D2, MCCC2, MCF2, MCF2L, MCU, MCUB, MED19, MFAP3L, MGA, MGLL, MICAL2, MICAL3, MID1, MIDEAS, MILR1, MMP15, MMP2, MOB1B, MOB3C, MPC1L, MPPED2, MRPS31, MSI2, MT-ATP6, MT-ND1, MT-ND4, MT-ND5, MT-ND6, MT4, MTF2, MTFR1L, MTMR1, MTMR10, MTMR12, MTMR6, MTOR, MYH9, MYO10, MYO18B, MYO1C, MYO1F, MYO5A, MYO6, MYO9B, MYOF, NAAA, NADK, NAP1L4, NCAM1, NCKAP1, NCKIPSD, NCOA3, NCOR2, NDFIP2, NDST2, NECAP2, NF1, NFATC2, NGFR, NHERF1, NHERF2, NIBAN1, NMRK2, NMU, NOC3L, NONO, NOP58, NOTCH2, NPC1, NR1H3, NRBF2, NRK, NSMAF, NT5DC1, NTAN1, NUB1, NUCKS1, NUCLEOLIN, NUFIP2, NUP58, OAF, OAT, OMG, ORC1, OSBP2, OSBPL10, OSTF1, OTOA, OTUD7A, OXR1, P2RY6, PACS2, PAG1, PAK2, PALD1, PAMR1, PARK7, PARP1, PARP12, PARP4, PARVA, PBRM1, PCCA, PCDH19, PCDHA6, PCMTD1, PCSK7, PDE1C, PDE7A, PDE7B, PEAK1, PEBP1, PEDS1, PER3, PGM2, PGR, PHF2, PIK3AP1, PIK3C2G, PIK3IP1, PIK3R1, PIKFYVE, PIP4K2A, PIP4P2, PKIB, PKN2, PLA2G15, PLAGL1, PLCB1, PLCB4, PLCG2, PLCL1, PLD4, PLEK, PLEKHA1, PLEKHA2, PLEKHG1, PLEKHO2, PLOD1, PLOD2, PLPP3, PLPP4, PLPPR1, PLXNA1, PLXNB2, POC1B, POLR1A, PPFIA1, PPFIBP2, PPIL4, PPIP5K2, PPM1B, PPM1E, PPM1J, PPP1R9A, PPP2R5E, PPP4R2, PPP4R3A, PREX1, PRKAR2A, PRKCB, PRKCE, PRKDC, PRKG2, PRKRIP1, PRMT2IP, PRPF38B, PRR5L, PSEN2, PTDSS1, PTEN, PTGES3, PTGFRN, PTGS2, PTP4A3, PTPN13, PTPN22, PTPN4, PTPN6, PTPRO, PUM2, PXN, PXYLP1, QTMAN, RAB10, RAB11FIP5, RAB14, RAB27A, RAB31, RAB35, RAB39A, RABGAP1L, RAC1, RAD23B, RALGAPB, RALGDS, RALGPS1, RAN, RANBP3, RAP1A, RAP1GDS1, RAP2B, RAPGEF1, RAPH1, RASGEF1A, RASGEF1B, RB1, RBM23, RBMXL1, RCAN1, RCAN2, RELL1, RERE, RFTN1, RGS10, RGS19, RHOQ, RIMKLB, RIMS4, RIPOR3, RLIM, RNASEH2B, RNH1, RNLS, ROCK2, RPL39L, RPSA2, RSBN1L, RSRC2, RSU1, RTN4, RUFY3, RXRA, S100A11, SAFB, SAMTOR, SAP30BP, SARS1, SBF1, SBF2, SCAF11, SCAI, SCAP, SCCPDH, SCD, SCFD1, SCLT1, SDC1, SDC2, SDC3, SEC11C, SEC14L5, SEC31A, SEC63, SEMA3D, SEMA7A, SENP1, SENP6, SEPTIN2, SEPTIN8, SEPTIN9, SERF2, SET, SF3A1, SFT2D1, SGCD, SGK3, SGPL1, SH2B2, SH2D6, SH3BGRL3, SH3BP5, SH3GL1, SH3GLB2, SH3KBP1, SH3PXD2A, SHANK3, SHISA9, SIDT2, SIK2, SIPA1L2, SKAP2, SLA, SLC12A7, SLC16A10, SLC24A4, SLC25A22, SLC25A24, SLC29A3, SLC2A13, SLC30A4, SLC35D4, SLC35E3, SLC38A1, SLC38A9, SLC39A10, SLC41A2, SLC44A5, SLC4A7, SLCO3A1, SMAD3, SMAP2, SMARCA2, SMARCC1, SMC5, SMPD3, SNAP91, SNRNP200, SNX18, SNX25, SNX27, SON, SORCS2, SOX4, SPAG1, SPAG9, SPATS2L, SPECC1, SPIC, SPOP, SPTAN1, SPTLC2, SRC, SRD5A2, SREBF2, SRP14, SRSF1, SSH2, ST18, ST3GAL5, ST6GAL1, ST6GALNAC5, ST8SIA1, STAG2, STAM2, STAMBPL1, STARD8, STK17B, STX2, STX7, SULF2, SUSD6, SUZ12, SYT11, SYTL5, SZT2, TBC1D1, TBC1D10A, TBC1D4, TBC1D5, TBC1D8, TBC1D9, TBCK, TBXAS1, TCF12, TCF3, TECPR2, TELO2, TENM3, TEX2, TFEB, TG, TGFBR2, TGM4, TIMP2, TIMP3, TJP1, TK2, TLE1, TLL2, TLN1, TMEM229B, TMEM39A, TMEM64, TMEM68, TMEM87A, TMF1, TMSB4X, TMTC2, TNFAIP2, TNFSF13B, TOLLIP, TOM1L2, TOR4A, TP53INP1, TPD52L2, TPK1, TPR, TRA2A, TRABD, TRAK1, TRAPPC2L, TRIO, TSPAN12, TSPAN15, TTC17, TTC7B, TTF1, TTYH3, TUBB6, TULP4, TXNRD1, UAP1L1, UBA2, UBAC1, UBAP2, UBASH3B, UBE2G2, UBE3A, UBL3, UBR5, UBTD2, UQCR10, USB1, USP24, USP3, USP6NL, USP8, UTRN, VAC14, VAV3, VCAM1, VDR, VPS29, VRK1, VSIG4, VWA8, WDFY4, WDR1, WDR37, WDR70, WIPF1, WRN, WSB1, WWOX, XPC, YBX1, YEATS2, YPEL1, YWHAE, YWHAH, ZBED4, ZBTB1, ZC3H12C, ZC3H13, ZDHHC23, ZEB1, ZFAND6, ZFYVE21, ZMIZ1, ZNF366, ZNF462, ZNF608, ZNF654, ZNF710, ZNF827, ZNRF1, ZNRF2, ZSWIM6, ZSWIM8
